Paper: PMC11695938
Gene lists read by software from the paper's tables and supplementary files (Rummagene). Names were converted to human gene symbols, whatever the organism studied; row order is not kept.

Column: 44318_2024_285_MOESM2_ESM.pdf-10-ABCA1
Genes (16): COL5A3 COL3A1 FN1 PTK2 DEGS1 CTSC BGN COL1A1 DMD FNDC1 CYP27A1 ISLR APOE CXCR4 BDNF GNG2

Column: 44318_2024_285_MOESM2_ESM.pdf-10-ITGB1
Genes (13): MYH3 TNNT2 MYOG TGFBI RGS2 SPR NFKB1 MYOD1 MYL4 POSTN MYH6 PAX7 PLTP
